Paper: PMC7315412
Gene lists read by software from the paper's tables and supplementary files (Rummagene). Names were converted to human gene symbols, whatever the organism studied; row order is not kept.

Column: ao0c00859.nxml--uniprot_accession
Caption: < 0.05, log2 fold change (FC) > ±1) upregulated or downregulated proteins listed in **Table 3**  Significant Differentially Abundant Proteins in EVs of LTxRs: Significant Differentially Abundant Proteins (p < 0.05 and log2(FC) > ±1) in Each Rejection Condition Compared to Stableagene namesC6AMBPFBLN1ITIH4CFIC3APOC3VWFC7CFBCFHECM1F11ITIH1C8BCLUVTNGAPDHPON1KLKB1IGLV2-18IGLV7-46APOA1IGLC7IGLV1-40APOA2IGHMACTBIGKV6D-21TLN1LTxRs with BOS vs Stable LTxRsCPN1PIGRLTxRs with RVI vs Stable LTxRsMST1
Genes (27): CANX, F9, PDIA3, PTGS1, GPX3, PSMA7, HSPG2, GP1BB, YWHAZ, CPB2, HSPA5, CD36, GANAB, PSMA2, ITGA6, ENDOD1, ITGB1, TTYH3, H4C1, MYL6, CFHR2, PF4, GNL1, MYH9, PFKP, EFEMP1, ACTR2

Column: ao0c00859.nxml--LTxRs_with_AR_vs_stable_LTxRs
Genes (27): C6, GAPDH, VTN, CLU, ITIH1, CFB, AMBP, KLKB1, C7, APOA2, ECM1, APOA1, CPN1, CFH, CFI, ACTB, PON1, C3, PIGR, ITIH4, F11, TLN1, C8B, VWF, MST1, APOC3, FBLN1
